Paper: PMC11842353
Source: Rummagene, which extracts columns of genes from supplementary tables. Genes are given as human symbols even where the study used another organism, and not in the table's order.

Column: Table1.xlsx-Sheet1-Gene_name
Genes (387): AATF, ABCB6, ABCF3, ABR, ADAM12, ADARB2, ADK, AHCYL1, AIF1L, AKAP10, AKAP6, ALDH4A1, ALLC, AMER1, AMPH, AMY2A, ANAPC2, ANGPT4, ANKRD28, ANO1, AP5S1, APEH, APOA4, ARHGAP12, ARHGAP45, ARHGEF9, ARID5B, ASCC1, ASIC4, ATP2B4, AUTS2, BAG3, BAHCC1, BAIAP2L1, BCORL1, BMP4, BORA, BZW2, C1GALT1C1, C1orf174, C4A, CABP7, CACNA1B, CACNA2D2, CACUL1, CALN1, CAMK2N1, CCDC12, CCSER2, CD34, CD40, CD74, CD8B, CDH22, CDK5, CDKN2A, CELSR1, CHAMP1, CHD2, CHRD, CHST12, CILP2, CLDND1, CLIC4, CLSTN3, CMSS1, CNN1, CNR1, COL18A1, COL8A2, COL9A2, CORO2B, CORO6, CPLX1, CRADD, CREB1, CRYBA4, CRYL1, CSF3, CSF3R, CSNK1G1, CSPG4, CSPG5, CTDP1, CTSH, CUL1, CUX1, CXXC5, CYP26B1, CYTH1, DAPK2, DCAKD, DCTN1, DCTN2, DDHD2, DHH, DLG1, DMTN, DNMT3B, DTNA, EBF1, EBF3, EFCC1, EFNA2, EGFL7, EGR3, EHBP1, EIF4G3, ELFN1, EMP1, EMX1, ERGIC2, EVA1B, EYA1, FAM163A, FAM222B, FAM43A, FBF1, FBRSL1, FBXO47, FECH, FKBP15, FLI1, FLNB, FMNL1, FNDC3B, FNDC5, FOXC1, FOXD1, FOXJ1, FOXP4, FRMD5, FRMPD3, FSD1, FUT4, FZD2, GABRA3, GAD2, GADD45B, GAL3ST1, GALNT6, GAPVD1, GATA3, GCH1, GDAP1L1, GIPC3, GIT1, GLI1, GNG12, GPM6B, GPR37L1, GRIK3, GRIN2C, GRK3, GRN, HAPLN4, HCN3, HCRT, HES4, HEXA, HIC1, HLX, HNF1B, HOXA3, HOXB3, HOXB7, HOXC13, HOXC4, HOXD3, HPCAL4, HS2ST1, HS3ST2, HS3ST4, HS3ST6, HS6ST2, HSD11B2, HSPG2, HTR6, HYOU1, IKBKE, INSR, IPO13, ISLR2, ITGB4, JAK3, JAM3, JMJD1C, KAT7, KCNA7, KCND3, KCNIP2, KCNK15, KCNK3, KCNQ4, KDM7A, KIF23, KIF3C, KIFBP, KLHL24, KPNA6, KRR1, LETM1, LGI3, LIF, LIMK1, LINGO1, LLGL1, LMNB1, LMX1A, LRRTM3, LRSAM1, LY75, MACF1, MAP1S, MAP7D1, MCM3, MCU, MEIS1, MELK, MFSD2A, MMP9, MOGS, MRPL43, MSX2, MYLK2, MYO1D, NANOS1, NDUFA13, NEFH, NEUROD4, NFE2L1, NHLH1, NHSL1, NKX2-5, NLRC3, NMRAL1, NR2E3, NR4A1, NR5A1, NXPH3, PACSIN1, PALD1, PAM16, PAQR5, PARD3, PCDHA12, PDE4C, PDIA3, PDLIM7, PEBP1, PEF1, PGF, PHETA1, PINX1, PIP5K1A, PIPOX, PLCG1, PLCXD1, PLEKHG5, PLXDC1, PLXNA2, PLXNB1, PNPO, POU4F1, POU6F1, PPL, PPP1R9B, PRDM14, PRDM16, PRICKLE2, PSMB6, PSMD14, PTGDR, PTGS1, PTK2B, PTPN7, PTPRS, PURA, PWWP2B, PYGB, QPCTL, RAB11FIP3, RACGAP1, RAD51D, RAI1, RASAL2, RASGRF1, RBFOX3, RETSAT, RGMB, RGS19, RILP, RNF2, RNF216, RNF220, RPL10A, RPL38, RRAS2, RSPO4, RUNX3, RXRA, SAMD11, SAMD4B, SBF1, SBK1, SBSPON, SDC3, SEC61G, SELENBP1, SERTAD2, SEZ6, SEZ6L, SFMBT2, SH2D3C, SHC2, SIL1, SIX3, SIX6, SKOR1, SKP2, SLC12A5, SLC35B1, SLC39A14, SLC47A2, SLC49A4, SLC4A2, SLC5A5, SLIT1, SMG6, SMPD1, SMUG1, SNAP91, SNTA1, SNX24, SOX12, SPATA20, SPEN, SPTSSB, SRA1, SRCIN1, SRRM3, STAT5B, SUGP2, SUN2, SUOX, SYCE3, TAL1, TFAP2A, TFAP2E, TFAP4, TGM2, TIMM22, TINAGL1, TLX3, TM6SF2, TMEM154, TMEM222, TMEM33, TMEM64, TMOD3, TNK2, TNS1, TOX2, TPPP3, TRABD, TRAM2, TRIM71, TRMT61A, TSKU, TSPEAR, TST, TUBB3, ULK2, UNK, VSTM2L, WIPF2, WNT4, WSB2, ZBTB25, ZFHX4, ZIC5, ZMAT4, ZMYND19, ZNF385C, ZNF423, ZNF609, ZNRF2

Column: Table2.xlsx-Sheet1-Gene_name
Genes (54): ARF5, ARHGEF6, ARPC5, BCL2L13, BTF3, CCND1, CREBRF, DAZL, DLX2, EPHB1, FBRSL1, FMNL1, FOXB2, FZD2, GAL3ST1, GDAP1L1, GIPC3, GNS, GPR37L1, HES4, HIC1, HMGA2, HTR6, JADE1, JMJD1C, KIF23, KRT14, LHX3, MFSD2A, NELL1, NPTX2, PHYH, PIPOX, PLEKHF2, PSD, PWWP2B, RBFOX3, RBPJ, RNFT1, SAMD4B, SCG3, SEPTIN4, SIX4, SKP2, SNRPB, SNX24, SUV39H2, SYNJ2, TLE1, TLNRD1, TMEM114, TPCN2, VSTM2L, VSX2

Column: Table3.xlsx-Sheet1-Gene_name
Genes (65): AP2S1, ARPC1B, BAG3, BRSK2, C1QA, C1QB, C1QC, C1S, CCAR1, CRLF3, CSF1, CTDSPL, EIF3E, FAM133B, FOS, FOXK2, FTH1, GABARAP, GPX1, HPGDS, HPX, HSP90B1, HSPA2, HSPA5, HSPA8, HSPB9, IFITM5, IL2RG, IRF1, KLF2, KRR1, LCN15, MFAP3L, MRPL53, MST1, NDUFS6, NFKBIZ, NMRK2, OASL, P2RY13, PADI3, PELI1, PLAC9, PLSCR1, PRR5, PSPH, RPL30, RPL35, RSRP1, S100A4, SCIN, SLC16A1, SLC2A1, SOCS3, SPI1, STAT3, STAT6, STOM, TAP2, TAPBPL, TCP1, TGM2, TGM4, TMED10, TMEM140

Column: Table4.xlsx-Sheet1-Gene_name
Genes (21): AHDC1, CCNI, CSPG5, ERLEC1, FOLR1, FXYD2, GNG11, KPNB1, KRT20, LPCAT3, LRFN5, LRWD1, MSI2, NFIX, PLTP, RAMP2, RARRES2, SETBP1, SLC6A13, TARS2, TREM2
